Paper: PMC7257173
Gene lists read by software from the paper's tables and supplementary files (Rummagene). Names were converted to human gene symbols, whatever the organism studied; row order is not kept.

Column: 12014_2020_9285_MOESM1_ESM.xlsx-Table_S3-Unnamed_5; 12014_2020_9285_MOESM1_ESM.xlsx-Table_S4-Unnamed_5; 12014_2020_9285_MOESM1_ESM.xlsx-Table_S5-Table_S5_Normalized_Protein_Quantification
Caption: with mild cognitive impairment or early stage AD dementia with positive AD biomarkers, and 3**1**  Additional file 1: Table S1. Summary of replication cohort characteristics. Table S2. Clinical and immunoassay metadata for all 88 cases. Table S3. Raw PRM quantified peptide peak area before normalization. Table S4. Normalized peptide peak areas. Table S5. Normalized Protein Quantification. Table S6. Normalized Protein Quantification (Regressed for age and sex). Table S7. Differential Expression Analysis (ANOVA). Table S8. Correlation of all proteins quantified in the TMT discovery cohort with ELISA-measured t-tau, pTau, Aβ, and Aβ/Tau ratio. Table S9. ROC analysis
Genes (40): KRT2 YWHAB CHI3L1 FABP3 ITGAM HBG2 APOA4 GAP43 APOL1 CHIT1 AFM KRT10 BASP1 GSN C1QTNF1 YWHAG CP ALDOA MAPT FETUB NPTXR SPP1 C8B STMN1 UCHL1 SOD1 VGF YWHAE MAP2 NEFM PKM YWHAZ NEFL PACSIN1 MAP1B PGLYRP2 SMOC1 SYN1 GDA B3GNT8

Column: 12014_2020_9285_MOESM1_ESM.xlsx-Table_S6-Table_S6_Normalized_Protein_Quantification_Regressed_for_age_and_sex_and_re-centered; 12014_2020_9285_MOESM1_ESM.xlsx-Table_S7-Table_S7_Differential_Expression_Analysis_ANOVA; 12014_2020_9285_MOESM1_ESM.xlsx-Table_S9-Table_S9_ROC_analysis; 12014_2020_9285_MOESM1_ESM.xlsx-Table_S9-Unnamed_2; 12014_2020_9285_MOESM1_ESM.xlsx-Table_S9-Unnamed_4
Genes (41): PGLYRP2 SOD1 MAP1B MAP2 APOL1 GDA UCHL1 AFM STMN1 MAPT YWHAZ C1QTNF1 GC CHIT1 VGF GSN GAP43 FABP3 YWHAB SMOC1 HBG2 YWHAE CP C8B NPTXR NEFL FETUB BASP1 PACSIN1 ITGAM APOA4 CHI3L1 B3GNT8 PKM ALDOA KRT2 YWHAG KRT10 SYN1 SPP1 NEFM
